Source: Rummagene, which extracts columns of genes from supplementary tables. Genes are given as human symbols even where the study used another organism, and not in the table's order.

Genes (2436): A2M, AAMP, AASDH, ABCA13, ABCA5, ABCA6, ABCA7, ABCB7, ABCB8, ABCC1, ABCC5, ABCD3, ABCF3, ABHD12, ABHD3, ABI3, ABI3BP, ABLIM2, ABLIM3, ABR, ABTB3, ACAA1, ACAD8, ACAD9, ACADM, ACADVL, ACAP3, ACOT7, ACOX2, ACOX3, ACP5, ACSF2, ACSL1, ACSL3, ACSS2, ACTR8, ACY1, ACYP1, ADAM28, ADAMTS1, ADAMTS2, ADAMTS9, ADAMTSL4, ADARB1, ADCK1, ADD3, ADGRD1, ADGRF4, ADGRL1, ADGRL2, ADH7, ADHFE1, ADM, ADNP, AEBP1, AFAP1L2, AFG2B, AGAP3, AGBL5, AGFG2, AGL, AGPAT1, AGPAT3, AGPAT4, AGR2, AGRN, AHDC1, AHI1, AIF1, AIF1L, AJUBA, AKAP12, AKAP13, AKAP8, AKAP8L, AKAP9, AKT1S1, ALAD, ALDH1A3, ALDH3A1, ALDH3A2, ALDOA, ALG6, ALKBH7, ALOX12, ALOX15B, ALPL, ALS2CL, AMACR, AMBRA1, AMFR, AMN, AMOTL1, AMOTL2, AMPD3, ANAPC11, ANAPC2, ANAPC5, ANAPC7, ANGPTL1, ANKH, ANKHD1, ANKRA2, ANKRD13A, ANKRD13D, ANKRD29, ANKRD37, ANKRD9, ANKS6, ANLN, ANO1, ANO10, ANO8, ANTKMT, ANXA4, ANXA5, ANXA6, AP2M1, AP2S1, AP3B1, AP3D1, APBB3, APC, APP, APPL2, AQP1, AQP3, ARAP1, ARF3, ARFGEF1, ARFIP1, ARGLU1, ARHGAP10, ARHGAP12, ARHGAP17, ARHGAP30, ARHGAP32, ARHGAP33, ARHGAP35, ARHGAP4, ARHGAP40, ARHGAP45, ARHGAP8, ARHGAP9, ARHGEF1, ARHGEF10L, ARHGEF11, ARHGEF16, ARHGEF19, ARHGEF26, ARHGEF28, ARHGEF40, ARHGEF9, ARID2, ARID4B, ARIH1, ARK2N, ARL1, ARMC6, ARMC8, ARMCX2, ARMCX3, ARPC4, ARRDC2, ASAP3, ASB1, ASB2, ASCC2, ASH1L, ASPH, ASXL2, ATF2, ATF5, ATF7, ATG101, ATG16L1, ATG4B, ATG7, ATG9B, ATL1, ATOSA, ATOSB, ATP10B, ATP10D, ATP13A2, ATP13A3, ATP13A4, ATP1A1, ATP2A2, ATP2A3, ATP2B4, ATP2C2, ATP5F1B, ATP5MC1, ATP6V0A1, ATP6V1B1, ATP6V1C1, ATP6V1C2, ATP6V1H, ATRN, ATXN1, AUP1, AURKAIP1, AUTS2, AVL9, AXIN1, B3GALT5, B3GNT2, B4GALNT3, B9D1, BAG6, BAIAP3, BAZ1A, BBS1, BBS2, BBS7, BBS9, BCAR3, BCAS1, BCHE, BCKDHA, BCKDK, BCL2L1, BCL6, BCOR, BECN1, BEX3, BHLHE40, BICD2, BICDL2, BICRA, BID, BIN1, BIRC3, BLNK, BLTP2, BLTP3B, BMERB1, BMP4, BOC, BOLA1, BORCS8-MEF2B, BRAP, BRD1, BRD8, BSCL2, BTAF1, BUD23, C12orf75, C18orf32, C1QTNF1, C1QTNF3, C1R, C1S, C1orf116, C1orf122, C1orf52, C1orf54, C20orf96, C2CD2, C3orf52, C6orf136, C6orf62, C8orf82, C9orf72, CA11, CA12, CAB39L, CABIN1, CABLES1, CACNB3, CADM3, CALCOCO1, CALD1, CALHM6, CALM1, CALM3, CALML4, CAMK2D, CAMSAP1, CAMSAP3, CAMTA2, CANT1, CAPG, CAPN1, CAPN13, CAPN14, CAPN2, CAPN3, CAPN5, CAPN7, CAPZB, CARD10, CARS2, CASZ1, CAT, CAV1, CAVIN3, CBLB, CBS, CC2D1A, CCDC190, CCDC47, CCDC50, CCDC51, CCDC59, CCDC77, CCDC9B, CCHCR1, CCM2, CCNB1, CCND3, CCNE2, CCNF, CCNG2, CCNY, CCS, CCT2, CD164, CD200R1, CD27, CD2BP2, CD36, CD37, CD3E, CD47, CD59, CD79B, CD81, CDA, CDADC1, CDC37L1, CDC42BPA, CDC42EP4, CDC42SE1, CDC45, CDC73, CDCA2, CDCA7, CDH16, CDH26, CDHR1, CDIP1, CDK12, CDK16, CDK17, CDK18, CDK19, CDK2, CDK5RAP1, CDK5RAP2, CDK9, CDKN1C, CDKN2A, CDKN2B, CDKN2C, CDS2, CEBPG, CELF2, CELSR1, CELSR2, CEMIP, CEMIP2, CENPA, CENPM, CENPP, CENPV, CEP250, CEP295, CEP350, CEP57, CEP63, CEP70, CEP89, CERS3, CERT1, CFAP410, CFD, CFI, CFL2, CGN, CHCHD7, CHD1, CHD1L, CHD4, CHD6, CHD7, CHD9, CHERP, CHI3L1, CHI3L2, CHKA, CHKB, CHL1, CHMP1A, CHMP2B, CHMP7, CHPF2, CHRD, CHRDL1, CHST14, CHTF18, CIAO3, CIC, CIDEA, CIMAP2, CIRBP, CISD3, CIZ1, CKAP2, CKB, CKLF, CLCN3, CLDN7, CLDND1, CLEC10A, CLEC2B, CLIC3, CLINT1, CLK1, CLK4, CLMB, CLPB, CLPTM1, CLSTN1, CLTC, CLU, CMC1, CMTM3, CNN3, CNNM3, CNOT1, CNOT12, CNOT2, CNOT3, CNTRL, COASY, COBLL1, COG2, COG4, COG7, COL17A1, COL18A1, COL1A2, COL3A1, COL4A5, COL5A1, COL6A1, COL6A3, COL7A1, COPG1, COPZ1, COPZ2, COQ2, COQ3, CORO1B, CORO6, COX19, COX7A1, CPAP, CPEB3, CPEB4, CPLX1, CPNE3, CPNE5, CPSF4, CPSF6, CPZ, CRACDL, CRACR2B, CRAMP1, CRBN, CREB1, CREB5, CREBBP, CREM, CRISP3, CRLS1, CRMP1, CRNKL1, CRTAC1, CRTC1, CRTC2, CRYAB, CRYBG2, CRYZ, CSDC2, CSF3, CSK, CSKMT, CST3, CST7, CSTF1, CSTF3, CTC1, CTDP1, CTIF, CTNNAL1, CTNNB1, CTNNBIP1, CTPS1, CTSF, CTTNBP2, CUEDC1, CUL2, CUX1, CWC15, CWC22, CWH43, CXCL12, CXCL17, CXCR4, CYFIP1, CYLD, CYP11A1, CYP24A1, CYP2E1, CYP2R1, CYP4X1, CZIB, DAAM1, DAB2, DAGLA, DAPK3, DARS1, DBN1, DBNDD2, DBNL, DBP, DCAF1, DCAF15, DCAF5, DCN, DCP1B, DCP2, DCTN2, DCTPP1, DCUN1D5, DCXR, DDAH1, DDAH2, DDB2, DDRGK1, DDX1, DDX17, DDX20, DDX24, DDX39A, DDX42, DDX5, DDX56, DEAF1, DECR1, DEDD2, DEF6, DENND1A, DENND1C, DENND2D, DENND3, DENND4C, DENND5A, DERL1, DERL3, DGAT1, DHDDS, DHPS, DHRS1, DHRS11, DHRS12, DHRS13, DHRS7B, DHRS9, DHX15, DHX16, DHX32, DHX35, DHX37, DHX38, DHX58, DHX8, DIAPH1, DIAPH2, DIDO1, DIO2, DIPK1B, DIPK2A, DKC1, DKK1, DKK3, DLAT, DLG1, DLG3, DLGAP4, DMAC2, DMKN, DMXL1, DNAAF5, DNAJA2, DNAJA4, DNAJB11, DNAJB12, DNAJC4, DNASE1L1, DNMBP, DOCK10, DOCK4, DOCK6, DOCK7, DOCK9, DOK3, DOLPP1, DOP1A, DPH2, DPM2, DPP7, DPYSL3, DRAP1, DRG2, DSC2, DSG1, DSP, DST, DTNA, DTNBP1, DUOXA1, DUOXA2, DUS3L, DUSP14, DUSP2, DUSP23, DUT, DYNC1H1, DYNC1LI2, DYRK1A, DYRK2, EBF1, EBF4, EBNA1BP2, ECH1, ECI2, ECM1, ECPAS, EDC3, EDEM2, EDEM3, EED, EEIG1, EEPD1, EFCAB14, EFEMP2, EFNA4, EFNA5, EFTUD2, EGFL7, EGLN2, EHBP1, EHBP1L1, EHD1, EIF2AK1, EIF2B2, EIF2B4, EIF2B5, EIF2S1, EIF4E3, EIF4G1, EIF4G2, EIF4G3, EIF6, ELAPOR1, ELMO2, ELOA, ELP1, ELP2, EMC8, EMCN, EMD, EME2, EMG1, EMILIN1, EML2, ENC1, ENDOU, ENTREP1, EPAS1, EPB41L1, EPB41L2, EPB41L3, EPB41L5, EPC1, EPC2, EPGN, EPHB6, EPHX2, EPHX3, EPN3, EPS15L1, EPS8, EPS8L2, EPSTI1, ERBB2, ERBIN, ERCC2, ERCC5, ERF, ERG, ERI3, ERN1, ESAM, ESPL1, ESRP1, ETS1, EVA1B, EXOC1, EXOC4, EXOSC9, EXT2, EZR, FAAH, FAAP100, FAM107B, FAM110A, FAM114A2, FAM120B, FAM120C, FAM13A, FAM149A, FAM174A, FAM193B, FAM20A, FAM20C, FAM222B, FAM3B, FAM3D, FAN1, FANCA, FANCI, FANK1, FARP1, FASTK, FASTKD2, FASTKD4, FAT1, FAT2, FBH1, FBLN2, FBXL15, FBXL19, FBXL6, FBXO11, FBXO3, FBXO32, FBXO38, FBXO4, FBXO42, FBXO5, FBXO8, FBXW5, FBXW7, FCHO2, FCMR, FCSK, FER, FERMT2, FERMT3, FEZ2, FGD3, FGF11, FGFR3, FGGY, FHIP1B, FHIT, FHL5, FIBP, FKBP10, FKBP1B, FKBP2, FLNB, FLOT2, FMC1-LUC7L2, FMNL1, FMNL2, FMO1, FMR1, FN3K, FNDC3A, FOS, FOSB, FOSL2, FOXK2, FOXM1, FPGS, FRMD6, FRS2, FRYL, FSAF1, FST, FUBP1, FUOM, FUT8, FXR1, FXYD1, FYN, FZD10, FZR1, G6PC3, G6PD, GAB1, GABPB1, GABRE, GADD45B, GALE, GALK1, GALNT17, GALNT2, GALNT3, GAREM1, GART, GATAD2A, GATB, GATM, GCH1, GCHFR, GCLC, GDPD3, GEM, GET1, GFER, GFM2, GGH, GGNBP2, GIGYF2, GIT1, GJB3, GJB6, GLA, GLCE, GLS, GLT8D2, GLYCTK, GMDS, GMEB2, GMPR2, GNAI1, GNB2, GNLY, GNPAT, GNPDA2, GOLGB1, GOLT1B, GORASP2, GPAA1, GPATCH2L, GPBP1, GPBP1L1, GPD1L, GPR108, GPR146, GPR15LG, GPR68, GPRIN2, GPSM3, GPT, GPT2, GRAMD1C, GRAMD2B, GRB7, GREM1, GRHL1, GRHL3, GRN, GRPEL1, GSE1, GSK3B, GSN, GSTA4, GSTT1, GSTZ1, GTF2H4, GTF3A, GTF3C1, GTF3C5, GUK1, GYS1, H2AC6, HACL2, HAND2, HAPLN3, HAUS7, HCFC1, HCFC1R1, HCFC2, HCLS1, HCN3, HDAC7, HDDC3, HDGFL3, HDLBP, HEATR1, HECTD1, HECTD3, HEMK1, HERC3, HES1, HES4, HEXB, HGS, HHEX, HIBADH, HID1, HIF1A, HIPK1, HIPK3, HIVEP3, HK3, HLA-DMA, HLA-DMB, HLA-DQB1, HMCES, HMG20A, HMGCR, HNMT, HNRNPM, HOXA3, HOXB2, HOXB3, HPGD, HR, HS3ST1, HSBP1, HSBP1L1, HSD17B2, HSD17B4, HSF1, HSPBAP1, HSPBP1, HSPG2, HSPH1, HUWE1, HYAL2, HYCC1, HYI, IARS1, IBTK, ICAM3, ID1, ID3, IDE, IFI16, IFI27L1, IFIT5, IFITM10, IFRD1, IFRD2, IGF1, IGFBP3, IGFLR1, IGHMBP2, IKBKB, IL12A, IL17D, IL18BP, IL1R1, IL1R2, IL1RAP, IL1RN, IL20RA, IL20RB, IL34, IL36G, IL36RN, IL4R, IL7, ILF3, ILRUN, IMMP2L, IMP3, IMPACT, IMPDH2, INF2, ING3, INO80, INO80E, INPP4A, INPP4B, INPP5D, INPP5F, INSIG1, INSIG2, INSYN1, INTS1, INTS10, INTS13, INTS3, IPO13, IQGAP1, IQSEC1, IQSEC2, IRAG1, IRAG2, IRF2BP2, IRF7, ITCH, ITFG1, ITGA1, ITGA5, ITGA6, ITGAE, ITGAV, ITGB3BP, ITGB4, ITGB5, ITGB7, ITM2A, ITM2B, ITPA, IVNS1ABP, IZUMO4, JAG2, JKAMP, JMJD1C, JMJD7, JPT1, KALRN, KANSL1, KAT6B, KAZN, KCNG1, KCNMA1, KCNN4, KCTD10, KCTD13, KCTD17, KCTD18, KCTD3, KDM1A, KDM1B, KDM2A, KDM2B, KDM3A, KDM3B, KDM5B, KDM7A, KEAP1, KHDRBS1, KHK, KHNYN, KIAA1217, KIAA1671, KIF20A, KIF21A, KIF22, KIF23, KIF2A, KIF2C, KIFAP3, KIFC3, KLC4, KLF13, KLF16, KLF3, KLF5, KLF6, KLHL18, KLHL36, KLHL9, KLK1, KLK11, KLK6, KLK8, KMT5B, KMT5C, KPNA1, KPTN, KRIT1, KRR1, KRT13, KRT4, KRT7, KRT78, KRT79, KRTCAP3, KSR1, KTN1, KYAT1, L3HYPDH, LACTB2, LAMA2, LAMB1, LANCL2, LARGE2, LARP6, LAS1L, LCN10, LCN2, LDB1, LDB2, LDHB, LDLRAD2, LDOC1, LEF1, LEMD2, LENG8, LGALSL, LGI3, LGR4, LIG1, LIMCH1, LIMS2, LIN7B, LITAF, LMAN2, LMBR1, LMCD1, LMF1, LMNA, LMNB1, LMNTD2, LMO2, LMO7, LONP1, LPCAT4, LRBA, LRIF1, LRIG1, LRIG3, LRP1, LRP8, LRPPRC, LRRC1, LRRC32, LRRC45, LRRC61, LRRK2, LRSAM1, LSM7, LSP1, LST1, LTA4H, LTB, LTBP2, LTBP4, LTO1, LUC7L, LUM, LY6G6C, LYRM9, LYST, LZIC, LZTFL1, MACO1, MAEA, MAF, MAGED1, MAGI1, MAGI3, MAL, MAL2, MALT1, MAMDC4, MAN2A1, MAN2B1, MAP2, MAP2K3, MAP2K5, MAP2K7, MAP3K1, MAP3K4, MAP3K5, MAP3K6, MAP3K8, MAP4, MAP4K4, MAP7, MAP7D1, MAPK13, MAPK3, MAPK7, MAPK8, MAPKAPK3, MAPKBP1, MAPRE2, MAPT, MARCHF5, MARCHF6, MARCHF7, MARK2, MAST4, MAT2B, MAX, MB, MBD2, MBNL1, MBOAT2, MBP, MCAT, MCM3AP, MCM9, MCMBP, MCRS1, MCUB, MDC1, MDN1, MDP1, ME1, MECP2, MED1, MED12, MED14, MED16, MED4, MEF2D, MEIS1, METRN, METTL4, MEX3C, MFSD1, MFSD12, MFSD8, MGA, MGLL, MGP, MICAL1, MICU1, MID1IP1, MIDN, MIGA2, MINDY3, MINK1, MIOS, MITD1, MKKS, MKLN1, MKNK2, MLEC, MLLT3, MLST8, MMEL1, MMP19, MMP2, MMP28, MMRN1, MMS19, MNMIP1, MNT, MOB2, MOGS, MON1A, MOSMO, MOSPD1, MOV10, MPG, MPND, MPP1, MPZ, MPZL2, MRC2, MROH6, MRPL13, MRPL51, MRPL9, MRPS14, MRPS25, MRPS34, MRTFB, MSH6, MSI2, MSLN, MST1R, MT1F, MTA2, MTA3, MTARC1, MTCH2, MTCL1, MTERF2, MTFR1, MTG1, MTM1, MTMR10, MTMR11, MTMR2, MTMR3, MTR, MTRF1, MTSS1, MTSS2, MTURN, MUC1, MUC15, MUS81, MVD, MVK, MX2, MXI1, MYB, MYCBP2, MYEOV, MYH10, MYH11, MYH14, MYL5, MYL6B, MYO19, MYO1B, MYO1E, MYO5A, MYO9B, MYZAP, MZB1, N4BP1, N4BP2L2, NAA20, NAA30, NAB2, NAE1, NAGA, NAPA, NARS1, NAT10, NBN, NCAM1, NCAPD3, NCAPG2, NCAPH, NCF4, NCK2, NCKAP1L, NCKAP5L, NCLN, NCOA3, NCS1, NCSTN, NDC1, NDFIP2, NDRG1, NDRG2, NDRG4, NDUFA10, NDUFAF6, NDUFB10, NDUFV1, NECTIN1, NEDD4L, NEK9, NELFCD, NELFE, NENF, NFASC, NFATC4, NFE2L2, NFIA, NFIC, NFIX, NFKB1, NFKBIA, NFKBIL1, NFKBIZ, NGDN, NGLY1, NHERF1, NHLRC3, NHSL1, NHSL3, NIBAN2, NID1, NIPAL3, NIPBL, NIT2, NKD2, NKTR, NLE1, NLRP1, NLRX1, NMRK1, NMT1, NOC3L, NOL6, NOSTRIN, NPDC1, NPR1, NPR2, NPRL2, NR2C2AP, NR3C1, NR4A2, NRBP2, NRM, NRP2, NSD3, NSL1, NSMF, NT5C, NT5DC1, NT5DC2, NTHL1, NTMT1, NTN1, NUBP1, NUCB1, NUDT12, NUDT14, NUDT2, NUDT5, NUF2, NUP107, NUP133, NUP188, NUP214, NUP42, NUP54, NUP85, NUSAP1, NXF1, OARD1, OAS1, OAS2, OCRL, ODF2, OGFOD2, OGT, OLFM1, ORAI3, ORMDL3, OS9, OSBPL3, OSCP1, OTOP3, OTUD5, OTULIN, OXCT1, OXNAD1, P2RX1, P2RX2, P2RY2, P4HA2, P4HTM, PABIR2, PADI1, PAK6, PALB2, PALMD, PAM, PAM16, PAN3, PANK1, PANK4, PAOX, PAPSS2, PAQR6, PARP6, PARVA, PASK, PATZ1, PAX9, PAXBP1, PAXX, PCCB, PCDH1, PCDH7, PCED1A, PCGF5, PCNX1, PCNX3, PCOLCE, PCSK5, PDCD10, PDE1B, PDE4D, PDE8A, PDGFRA, PDLIM3, PDP1, PDXP, PDZD2, PDZRN3, PEA15, PELO, PEPD, PEX1, PEX11G, PEX19, PEX3, PEX5, PFDN6, PFKFB2, PFKFB3, PFKL, PFKP, PGAP3, PGF, PGM2, PGRMC2, PHACTR2, PHF11, PHF14, PHF19, PHF2, PHF21A, PHF23, PHF7, PHF8, PHKB, PHLDB1, PHLDB2, PHPT1, PHRF1, PHTF2, PHYHIP, PI4KB, PIAS1, PICK1, PIEZO1, PIGK, PIGN, PIGU, PIH1D1, PIK3R1, PIK3R4, PINLYP, PITPNA, PITPNB, PITPNC1, PITRM1, PITX1, PJA1, PKHD1L1, PKIA, PKIB, PKIG, PKMYT1, PLA2G2A, PLAA, PLAAT3, PLAGL1, PLAT, PLBD1, PLCD1, PLCD4, PLCG2, PLCH2, PLD1, PLEC, PLEKHA1, PLEKHA6, PLEKHA7, PLEKHF1, PLEKHG1, PLEKHG5, PLEKHG6, PLEKHM2, PLEKHO1, PLK2, PLOD2, PLOD3, PLPBP, PLRG1, PLS3, PLSCR1, PLTP, PLXDC2, PLXNA2, PLXNB1, PLXNB2, PMEPA1, PMM1, PMP22, PNKP, PNPLA2, PNPLA6, PNRC1, POC1B, PODXL, POFUT2, POFUT4, POGK, POLB, POLG, POLL, POLR1H, POLR2B, POLR2H, POLR3E, POMT1, POMT2, POR, POSTN, PPCDC, PPFIA1, PPFIA3, PPFIBP2, PPIG, PPIL1, PPM1A, PPM1G, PPME1, PPOX, PPP1CA, PPP1CB, PPP1R10, PPP1R14A, PPP1R16A, PPP1R1B, PPP1R35, PPP1R3F, PPP1R7, PPP2R1B, PPP2R2A, PPP2R3C, PPP3CA, PPP3CB, PPP3CC, PPP4R1, PPP5C, PPP6C, PPP6R1, PPP6R2, PPT2, PRAG1, PRCC, PRDM1, PRDM2, PREPL, PRKACA, PRKACB, PRKAG2, PRKAR1B, PRKCD, PRKCH, PRKCZ, PRKD2, PROSER2, PRPF38B, PRPF40A, PRPF8, PRR14L, PRRC2A, PRRC2B, PRRG1, PRRG2, PRRT1, PRRT2, PRSS22, PRUNE2, PSAP, PSCA, PSD3, PSMA3, PSMA4, PSMB10, PSMC4, PSMD11, PSMD6, PSME4, PSRC1, PTBP1, PTBP3, PTGDS, PTGFRN, PTGS1, PTH1R, PTHLH, PTK2B, PTP4A3, PTPA, PTPN13, PTPN3, PTPRE, PTPRF, PTPRS, PTPRZ1, PTRHD1, PTS, PTTG1, PUM3, PWP2, PWWP2A, PXMP2, PXN, PYM1, PYROXD2, QKI, QSOX1, QTRT1, R3HDM1, RAB11FIP3, RAB11FIP4, RAB11FIP5, RAB18, RAB24, RAB25, RAB2A, RAB31, RAB3GAP2, RAB40C, RAB5IF, RAB6B, RAB8A, RABGAP1L, RABGGTA, RAC3, RAD50, RAE1, RAI1, RALGAPB, RALGPS1, RALGPS2, RAP1GAP2, RAP1GDS1, RAP2C, RAPGEF5, RAPGEFL1, RARA, RARB, RARRES1, RARS1, RASAL1, RASAL2, RASAL3, RASGRP2, RASIP1, RASSF4, RASSF5, RASSF7, RB1CC1, RBBP6, RBBP8, RBFOX2, RBM14, RBM20, RBM22, RBM25, RBM33, RBM42, RBM47, RBPMS, RCC1, RCCD1, RCL1, RCN2, RDH11, RDH14, RECQL4, RECQL5, REEP5, RELA, RELB, RELL2, RELT, REPS1, RER1, RERE, RESF1, REV3L, REXO1, REXO2, RFC1, RFC4, RFC5, RFNG, RGMA, RGS1, RGS3, RGS5, RHOU, RILP, RIN1, RIN2, RIN3, RIOK1, RIOX2, RIPK2, RIPOR1, RIPOR3, RIT1, RMP64, RNASEH2C, RNASET2, RND3, RNF10, RNF103, RNF111, RNF123, RNF149, RNF166, RNF167, RNF183, RNF19A, RNF217, RNF34, RNF39, RNF40, RNF41, RNMT, RNPEP, RNPEPL1, ROBO1, RORA, RORC, RPA1, RPGR, RPLP2, RPS6KB2, RPTOR, RPUSD1, RRAD, RRAGB, RRAGD, RREB1, RRP12, RRP1B, RSF1, RTEL1, RTKN2, RTN4, RUNX1, RWDD3, RXRA, RXYLT1, S100A13, S100A4, SAC3D1, SAMD1, SAMD4A, SAMD9L, SAP130, SAP18, SAP30L, SARAF, SAT1, SBF1, SBNO2, SCAF4, SCAF8, SCAMP2, SCAMP3, SCAP, SCAPER, SCEL, SCFD1, SCFD2, SCMH1, SCOC, SCPEP1, SCRIB, SCRN2, SCYL1, SDC2, SDCBP2, SDF4, SDR39U1, SDR42E1, SEC11C, SEC14L2, SEC16A, SEC23B, SEC31B, SEC61A1, SELENBP1, SELENOO, SEMA3F, SEMA4A, SEMA4B, SENP6, SEPHS2, SEPTIN5, SEPTIN6, SEPTIN9, SERP1, SERPINA1, SERPING1, SERTAD2, SESN1, SESTD1, SETDB1, SETDB2, SETX, SF1, SFRP1, SGCA, SGSH, SGSM2, SH2D3C, SH3BGR, SH3BGRL3, SH3BP5L, SH3D19, SH3GLB1, SH3GLB2, SHC2, SHOC2, SHROOM2, SHROOM3, SIDT2, SIGIRR, SIGLEC1, SIKE1, SIL1, SIM2, SIPA1, SIPA1L1, SIRT6, SIRT7, SIX5, SKA3, SKIC8, SLAIN2, SLC10A3, SLC10A7, SLC12A6, SLC12A7, SLC12A9, SLC13A4, SLC15A3, SLC16A9, SLC19A1, SLC20A1, SLC20A2, SLC22A15, SLC22A17, SLC22A23, SLC25A25, SLC25A28, SLC25A39, SLC25A46, SLC27A3, SLC27A4, SLC28A3, SLC29A1, SLC2A8, SLC2A9, SLC35A2, SLC35C1, SLC35F5, SLC36A4, SLC38A10, SLC38A2, SLC39A10, SLC39A13, SLC39A3, SLC3A2, SLC44A1, SLC44A2, SLC44A3, SLC45A4, SLC49A3, SLC4A11, SLC4A2, SLC4A7, SLC52A2, SLC6A15, SLC6A6, SLC75A1, SLC7A8, SLC9A8, SLC9A9, SLC9D1, SLCO2B1, SLCO4A1, SLIT3, SLK, SLTM, SMAD5, SMAP1, SMARCA1, SMARCA2, SMARCA4, SMARCD3, SMG7, SMIM29, SMIM8, SMNDC1, SMOX, SMPD2, SMTN, SNAPC2, SNCG, SND1, SNRNP40, SNRPA, SNU13, SNX13, SNX14, SNX16, SNX24, SNX8, SOCS2, SORBS1, SORBS2, SORBS3, SOS1, SOX10, SOX12, SPAG5, SPARC, SPATA20, SPEG, SPEN, SPHK1, SPHK2, SPIDR, SPIN3, SPIN4, SPINK5, SPINT1, SPINT2, SPIRE1, SPNS2, SPON2, SPSB3, SPTAN1, SPTBN1, SPTBN2, SPTBN5, SQLE, SQSTM1, SRA1, SRCAP, SREBF1, SREK1, SRM, SRPRB, SRPX, SRSF1, SRSF7, ST3GAL4, ST6GAL1, ST6GALNAC1, ST6GALNAC6, STAM2, STARD9, STIM2, STIMATE, STK17A, STK32C, STK36, STK38L, STK39, STK40, STON1, STON2, STRIP1, STRN, STRN4, STX4, STX5, STXBP2, SULF2, SUPT5H, SUPT6H, SUSD4, SYNE2, SYNGAP1, SYNGR1, SYNM, SYNPO2, SYT8, SYTL2, SYTL3, TACC3, TACR2, TAF4, TAGLN, TANC1, TANC2, TANK, TAPBPL, TARBP1, TAX1BP1, TBC1D10A, TBC1D10B, TBC1D14, TBC1D16, TBC1D23, TBC1D25, TBCD, TBL1X, TBL3, TBX2, TBX3, TBXAS1, TC2N, TCAP, TCEA2, TCEAL1, TCEAL8, TCERG1, TCF20, TCHP, TCN1, TDP1, TEAD1, TEF, TEFM, TELO2, TENT4B, TEPSIN, TESK2, TET2, TEX10, TEX30, TF, TFG, TFPT, TFRC, TGFA, TGFBI, TGM1, TGM2, TGM5, THAP2, THAP4, THAP7, THBS1, THBS3, THEMIS2, THNSL2, THOC1, THOC6, THOP1, THRA, THSD4, THUMPD2, TIA1, TIAL1, TIAM1, TIFA, TIMELESS, TIMP1, TIMP2, TINF2, TIPARP, TJP1, TJP2, TJP3, TKT, TLCD3A, TLE5, TLN1, TLR5, TM9SF3, TM9SF4, TMBIM6, TMC4, TMCC1, TMED5, TMEM106C, TMEM109, TMEM117, TMEM123, TMEM126B, TMEM131, TMEM131L, TMEM132A, TMEM150A, TMEM165, TMEM171, TMEM184A, TMEM184B, TMEM204, TMEM214, TMEM237, TMEM243, TMEM245, TMEM248, TMEM255B, TMEM259, TMEM260, TMEM51, TMEM62, TMEM64, TMEM79, TMEM8B, TMPRSS11A, TMPRSS11D, TMPRSS13, TMTC2, TMUB1, TNFAIP2, TNFRSF12A, TNFRSF14, TNFSF12, TNFSF13, TNIP1, TNK2, TNNI2, TNPO2, TNRC6A, TOE1, TOLLIP, TOM1, TOP1MT, TOPORS, TP53I3, TP73, TPM2, TPP2, TPPP3, TPR, TPRA1, TPRG1, TPRN, TRADD, TRAF1, TRAF3, TRAF3IP3, TRAK1, TRAM1, TRAP1, TRAPPC10, TRAPPC14, TRAPPC2L, TRAPPC6B, TRAPPC8, TRERF1, TRIB1, TRIM2, TRIM25, TRIM26, TRIM29, TRIM3, TRIM47, TRIO, TRIP12, TRIT1, TRMO, TRMT1, TRMT10A, TRMT13, TRMT44, TRMT61B, TRNAU1AP, TRPC4AP, TRPS1, TRPT1, TRPV2, TRPV6, TSC2, TSC22D2, TSC22D3, TSC22D4, TSEN54, TSN, TSPYL2, TSTD1, TTC13, TTC39A, TTC7B, TUBA4A, TUT1, TUT7, TXNDC5, TXNIP, TXNRD3, TYMP, TYMS, TYROBP, U2SURP, UACA, UAP1, UBA3, UBAC1, UBALD2, UBAP2, UBE2D1, UBE2E1, UBE2E2, UBE2G1, UBE2J2, UBE2O, UBE2Q1, UBE2Q2, UBE2T, UBE3B, UBN1, UBN2, UBP1, UBR3, UBR4, UBR7, UBTF, UCHL5, UCK1, UCK2, UCP2, UFSP2, UGP2, ULK3, UMAD1, UNC119, UNC45A, UNC5B, UPF1, UPP1, UPRT, URI1, USP1, USP11, USP15, USP16, USP19, USP2, USP20, USP24, USP25, USP35, USP36, USP38, USP40, USP43, USP46, USP47, USP5, UTRN, VAMP4, VANGL1, VAPA, VAV3, VCL, VILL, VIT, VPS13B, VPS16, VPS26B, VPS39, VPS45, VPS52, VPS72, VPS8, VPS9D1, VRK2, VSIG10L, VWA1, VWA5A, WAC, WAPL, WARS2, WASF1, WASHC4, WDFY3, WDHD1, WDR1, WDR11, WDR13, WDR18, WDR20, WDR33, WDR4, WDR47, WDR48, WDR54, WDR81, WDR86, WDSUB1, WFDC2, WHRN, WIPI1, WIPI2, WLS, WNK1, WNK2, WNT2B, WNT4, WNT5B, WRN, WRNIP1, WWC3, WWP2, XBP1, XPC, XPO1, XPO5, XPR1, XRCC4, XXYLT1, YARS1, YBX2, YIPF2, YPEL5, YTHDC2, YTHDF3, YWHAH, ZBED5, ZBTB16, ZBTB45, ZBTB47, ZBTB48, ZBTB7A, ZBTB7B, ZC3H13, ZC3H18, ZC3H4, ZC3H7B, ZDHHC13, ZDHHC5, ZDHHC6, ZEB2, ZFAND1, ZFAND2A, ZFC3H1, ZGPAT, ZHX1, ZHX3, ZMAT1, ZNF10, ZNF185, ZNF189, ZNF227, ZNF318, ZNF335, ZNF337, ZNF385A, ZNF385D, ZNF438, ZNF444, ZNF462, ZNF496, ZNF507, ZNF511, ZNF512, ZNF513, ZNF580, ZNF608, ZNF644, ZNF653, ZNF691, ZNF75A, ZNF800, ZNRD2, ZNRF1, ZSCAN9, ZSWIM4, ZSWIM8, ZUP1, ZWINT, ZZEF1, ZZZ3
Column: supp_gr.216721.116_Supplemental_Data_S2.xlsx-Esophagus_Mucosa_IR-TE-BUB3
Caption: Supplemental Material

Paper: PMC5668942 (part 3 of 9)
